Source: Rummagene, which extracts columns of genes from supplementary tables. Genes are given as human symbols even where the study used another organism, and not in the table's order.

Genes (7): MELTF CENPV NMBR KIF26B FAM111A CYP17A1 EXO5
Column: v1.xml-Table_4-Downstream_genes

Paper: PMC8487435
